Gene lists read by software from the paper's tables and supplementary files (Rummagene). Names were converted to human gene symbols, whatever the organism studied; row order is not kept.

Genes (5): RBPJ, RUNX1, STAT1, TP53, TP63
Column: gku1031.nxml--TF
Caption: which genes and mutations are responsible for disease-linked phenotypes when many mutations are present (**1**)  Several frequently mutated transcription factors in The Cancer Genome Atlas and the changes in gene expression that were correlated with their mutation statusTP53RUNX1TP63STAT1RBPJ

Genes (6): RBPJ, RUNX1, STAT1, TF, TP53, TP63
Column: gku1031.pdf-0-Unnamed_0

Paper: PMC4245936
